Source: Rummagene, which extracts columns of genes from supplementary tables. Genes are given as human symbols even where the study used another organism, and not in the table's order.

Genes (229): A1BG, A2M, ABCB8, ADCY7, AFM, AHSG, ALB, ALS2CL, AMBP, APCS, APLF, APOA1, APOB, BDNF, C1QB, C3, C4A, C4B, C4BPA, C5, C5orf47, C6, C7, C8B, C9, CAMP, CCDC102B, CCL11, CCL16, CCL17, CCL18, CCL19, CCL2, CCL21, CCL23, CCL24, CCL27, CCL28, CCL5, CCL7, CCL8, CCR1, CCR10, CCR2, CCR3, CCR5, CCR6, CCR7, CCR8, CCR9, CD14, CDH5, CFH, CHAT, CHI3L1, CLU, CMA1, CP, CPA3, CRLF2, CSF1, CSF1R, CSF3, CSF3R, CTLA4, CXCL1, CXCL10, CXCL11, CXCL13, CXCL2, CXCL5, CXCL6, CXCL8, CXCL9, CXCR4, EHBP1, EPO, EPX, F12, F2, FAN1, FANCE, FCER2, FCGBP, FGA, FLG, FN1, FOXP3, GADD45A, GC, GFI1, GSN, HLA-G, HP, HPGDS, HPX, HRG, HRNR, IFNG, IGF1, IGIP, IL10, IL12A, IL12B, IL13, IL15, IL16, IL17A, IL18, IL1A, IL1B, IL20, IL21, IL22, IL24, IL26, IL2RA, IL31, IL33, IL33R, IL4, IL5, IL5RA, IL6, IL6ST, IL9, IL9R, IQCF3, IRF1, IRF2, IRF4, IRF5, IRF8, KCNE2, KCTD3, KDM2B, KIF22, KNG1, LEP, LGALS9, LGALS9B, LRG1, LTC4S, MMP12, MMP13, MMP14, MMP15, MMP16, MMP24, MMP3, MMP8, MMP9, MPO, MYADML2, MYC, MYDGF, NDUFA13, NGF, NOA1, NOS2, NPSR1, NPY, NTF3, NTF4, OR6M1, OSBPL6, PLEKHA4, PLG, POSTN, PPEF1, PPIL3, PREPL, PROKR1, PROS1, PTGDR, PTGDR2, PTGDS, PTPN21, RETN, RNASE2, RNASE3, RPS10, S100A9, SCUBE3, SEC14L2, SEC14L4, SELE, SELL, SELP, SERPINA1, SERPINA3, SLITRK3, SOX13, SPINK5, SPP1, SYK, TBK1, TF, THOC5, TIMP1, TIMP2, TIMP3, TIMP4, TMEM267, TNF, TNFAIP3, TNFRSF13C, TNFRSF17, TNFRSF4, TNFSF13, TPSAB1, TPSD1, TSLP, UNC5A, VEGFA, VEGFB, VEGFC, VEGFD, ZBTB16, ZBTB7B, ZEB1, ZFYVE9, ZNF250, ZNF304, ZNF491, ZNF554, ZNF667, ZNF688, ZSWIM3
Column: 12014_2021_9318_MOESM4_ESM.xlsx-TableS2-Gene_name; 12014_2021_9318_MOESM7_ESM.xlsx-TableS5-Gene_name; 12014_2021_9318_MOESM5_ESM.xlsx-TableS3-Gene_name
Caption: by the liver, while 10 proteins (20%) originate from blood cells and 20 proteins (**4**)  Additional file 4: Table S3. Proteins differing between samples from PCA clusters

Genes (240): A1BG, A2M, ABCB8, ADCY7, AFM, AHSG, ALB, ALS2CL, AMBP, APCS, APLF, APOA1, APOB, BDNF, C1QB, C3, C4A, C4B, C4BPA, C5, C5orf47, C6, C7, C8B, C9, CAMP, CCDC102B, CCL11, CCL16, CCL17, CCL18, CCL19, CCL2, CCL21, CCL23, CCL24, CCL27, CCL28, CCL5, CCL7, CCL8, CCR1, CCR10, CCR2, CCR3, CCR5, CCR6, CCR7, CCR8, CCR9, CD14, CDH5, CFH, CHAT, CHI3L1, CLU, CMA1, CP, CPA3, CRLF2, CSF1, CSF1R, CSF3, CSF3R, CTLA4, CXCL1, CXCL10, CXCL11, CXCL13, CXCL2, CXCL3, CXCL5, CXCL6, CXCL8, CXCL9, CXCR4, EHBP1, EPO, EPX, F12, F2, FAN1, FANCE, FCER2, FCGBP, FGA, FLG, FN1, FOXP3, GADD45A, GC, GFI1, GSN, HLA-A, HLA-B, HLA-C, HLA-E, HLA-F, HLA-G, HP, HPGDS, HPX, HRG, HRNR, IFNG, IGF1, IGIP, IL10, IL12A, IL12B, IL13, IL15, IL16, IL17A, IL18, IL1A, IL1B, IL20, IL21, IL22, IL24, IL26, IL2RA, IL31, IL33, IL33R, IL4, IL5, IL5RA, IL6, IL6ST, IL9, IL9R, IQCF3, IRF1, IRF2, IRF4, IRF5, IRF8, KCNE2, KCTD3, KDM2B, KIF22, KNG1, LEP, LGALS9, LGALS9B, LGALS9C, LRG1, LTC4S, MMP12, MMP13, MMP14, MMP15, MMP16, MMP24, MMP3, MMP8, MMP9, MPO, MYADML2, MYC, MYDGF, NGF, NOA1, NOS2, NPSR1, NPY, NTF3, NTF4, OR6M1, OSBPL6, PLEKHA4, PLG, POSTN, PPEF1, PPIL3, PREPL, PROKR1, PROS1, PTGDR, PTGDR2, PTGDS, PTPN21, RETN, RNASE2, RNASE3, RPS10, RPS10-NUDT3, S100A9, SCUBE3, SEC14L2, SEC14L3, SEC14L4, SELE, SELL, SELP, SERPINA1, SERPINA3, SLITRK3, SOX13, SPINK5, SPP1, SYK, TBK1, TF, THOC5, TIMP1, TIMP2, TIMP3, TIMP4, TMEM267, TNF, TNFAIP3, TNFRSF13C, TNFRSF17, TNFRSF4, TNFSF13, TPSAB1, TPSB2, TPSD1, TSLP, UNC5A, VEGFA, VEGFB, VEGFC, VEGFD, XCL1, XCL2, ZBTB16, ZBTB7B, ZEB1, ZFYVE9, ZNF250, ZNF304, ZNF491, ZNF554, ZNF667, ZNF688, ZSWIM3
Column: 12014_2021_9318_MOESM6_ESM.xlsx-TableS4-ENSG; 12014_2021_9318_MOESM6_ESM.xlsx-TableS4-Gene
Caption: four children who had an allergic disease at all time points (i.e. 18 month, 3**6**)  Additional file 6: Table S5. Proteome annotation of proteins in exploratory analysis

Paper: PMC7958444
